Paper: PMC3842585
Gene lists read by software from the paper's tables and supplementary files (Rummagene). Names were converted to human gene symbols, whatever the organism studied; row order is not kept.

Column: fpsyt-04-00154.nxml--Unnamed_1
Caption: three predictors or not predicted to be tolerated by more than one predictor (Table **1**)  In this table, we have summarized information on shared genomic variants in a family, in which three siblings were affected with bipolar disorder and anxiety spectrum disordersGeneIQUBJMJD1CGADD45AGOLGB1PLSCR5PLSCR4VRK2MESDC2FGGY
Genes (9): FGGY, VRK2, JMJD1C, IQUB, GADD45A, PLSCR5, GOLGB1, MESD, PLSCR4
